Source: Rummagene, which extracts columns of genes from supplementary tables. Genes are given as human symbols even where the study used another organism, and not in the table's order.

Genes (7): TBX2, TIMP3, SOX2, PTBP3, MSH2, APBB2, PHF2
Column: pone.0267108.s001.docx-0-Genes
Caption: were collected from GEPIA2. After intersection, 46 predicted genes were screened (Fig 5A and **S1 Table**)  Promising 41 target genes of miR-21 in CC obtained from the intersection of GEPIA2 and miRWalk2.0.(DOCX)  Click here for additional data file

Genes (8): MYOZ3, SKP2, MATN2, SKI, LONRF2, SLC19A2, ZNF708, RAB27B
Column: pone.0267108.s001.docx-0-Genes_1

Genes (8): CREB5, KLF6, MYCL, PEG3, RTKN2, BCL11A, FRMD3, LRRC8B
Column: pone.0267108.s001.docx-0-Genes_2

Genes (8): NRP1, TGFBI, FKBP5, PIKFYVE, PFKM, RASSF8, LRP6, MAF
Column: pone.0267108.s001.docx-0-Genes_3

Genes (7): ARHGEF7, JCAD, ZC3H6, SOX5, SRL, ZDHHC15, GFRA1
Column: pone.0267108.s001.docx-0-Genes_4

Genes (7): AKAP6, MYO5B, EPAS1, ZNF367, PLAG1, WWC2, FAM13A
Column: pone.0267108.s001.docx-0-Genes_5

Paper: PMC9053781
